Paper: PMC4379917
Source: Rummagene, which extracts columns of genes from supplementary tables. Genes are given as human symbols even where the study used another organism, and not in the table's order.

Column: fncel-09-00104.nxml--Gene
Caption: Table **1**  Quantitative polymerase chain reactions (qPCRs) were performed in the C1000 Thermal Cycler coupled to a CFX96 Real Time System (Bio-Rad, Australia)THAADCNURR1PITX3DATFOXG1NKX2.1PAX5EN1WNT1GIRK2LMX1AFOXA2SHHCORINHOXA2ACTBGAPDHOCT4MAP2SYP
Genes (21): ACTB, CORIN, DDC, EN1, FOXA2, FOXG1, GAPDH, HOXA2, KCNJ6, LMX1A, MAP2, NKX2-1, NR4A2, PAX5, PITX3, POU5F1, SHH, SLC6A3, SYP, TH, WNT1
